Paper: PMC9600213
Gene lists read by software from the paper's tables and supplementary files (Rummagene). Names were converted to human gene symbols, whatever the organism studied; row order is not kept.

Column: cancers-14-05124.nxml--Gene
Caption: were normalized to housekeeping human β-actin. Details of the primers used are described in **Table 2**  Details of the qPCR primers used in the studyZEB1SNAI2CDH1 (E-cadherin)CDH2 (N-cadherin)ACVRC1CTSLSMAD2ABCB1β-Actin
Genes (5): ABCB1, CTSL, SMAD2, SNAI2, ZEB1
